Paper: PMC8961983
Gene lists read by software from the paper's tables and supplementary files (Rummagene). Names were converted to human gene symbols, whatever the organism studied; row order is not kept.

Column: Table1.DOCX-0-Gene
Caption: Click here for additional data file
Genes (20): ACTB ACTN2 ATP2A2 GAPDH GJA1 KCNH2 KCNJ2 KCNQ1 MYH6 MYH7 MYL2 MYOM2 PLN RYR2 S100A1 SCN5A SLC8A1 TNNC1 TNNI3 TNNT2
